Paper: PMC7118826
Gene lists read by software from the paper's tables and supplementary files (Rummagene). Names were converted to human gene symbols, whatever the organism studied; row order is not kept.

Column: 12920_2020_680_MOESM2_ESM.xlsx-ES_Exon_skipping-Unnamed_2
Caption: identify the set of differential AS events particular to HIV-1 infected T-cells. We identified 48**2**  Additional file 2: Table S1. List of AS exons in the infected T-cells
Genes (87): TRAK2 TRAPPC6B DNAJC8 OTUD3 FAM107B AP1G1 MAN1B1 TUT4 HARS2 STRN3 BRD8 SBF1 GNPDA2 TAX1BP1 SNX19 MARK3 IL15RA SRSF7 RASGRP1 CCNH STAT6 EMC8 DNAJC27 CLYBL ZBTB7B RLIG1 MLKL ENOPH1 DOK2 SP110 SFXN2 CEP350 PHF14 SYNRG MBNL1 SRBD1 UBTF SECISBP2L FBXW7 ITPR1 TARBP1 VRK3 NIN PINX1 POLR2D PCNP VRK2 DRAM2 CBLB LAPTM5 TOPBP1 ANKZF1 CAMLG HEMK1 SHARPIN SP140L GGCT ZNF202 DROSHA SLC7A6 OPA1 CCNT1 FUBP3 MEGF6 STYXL1 RBM23 AKT2 ALKBH3 DOP1A DNAJB14 MED13 MRPL33 PIKFYVE LUC7L GTPBP8 NGLY1 GOLGA4 METTL16 PILRA GIPC1 SHFL APP BCL6 ZRANB2 KIAA0319L TMEM161B PTP4A2

Column: 12920_2020_680_MOESM2_ESM.xlsx-IR_Intron_retention-Unnamed_2
Caption: identify the set of differential AS events particular to HIV-1 infected T-cells. We identified 48**2**  Additional file 2: Table S1. List of AS exons in the infected T-cells
Genes (108): HDAC7 GTPBP4 SMYD2 ING4 UCK1 MUTYH TNFRSF4 DPH7 SPSB3 VARS2 ABCG1 TRABD TMEM116 ZBTB17 MDP1 FGD3 SRSF1 SLC26A6 SFI1 VPS28 KDM2B RPS27L CARMIL2 HIRIP3 FCHSD1 TPCN1 IKBKB MYBBP1A DHRS1 WDR73 RASAL3 CCNDBP1 TMEM208 EFTUD2 TMEM161A HAUS5 SIRT7 ANKRD54 IDH3A MVD MAP4K2 C2CD2L DENND1C LILRB1 SKIC2 RAB3IP PLCD1 NDUFS2 TIMM21 PDE4DIP BCS1L AUP1 NUP62 HIP1R ILF3 NCAPG2 PRMT2 SYVN1 YJU2B METTL17 DNHD1 RNH1 WDR6 ARID5A STK16 PCBP4 UNC45A PCSK7 ATF4 JMJD8 MIB2 ARPC3 NDUFS3 NT5DC2 MLST8 MED23 DPAGT1 CDK5RAP3 USP16 TAF1C SLC25A39 CERS2 RABGGTA MPV17 NMRAL1 KLHDC4 TUBGCP6 GTF3C2 RGP1 TRMT1 GTF2H4 VPS51 EIF3D DDX24 MYO18A NR1H3 ABCF3 ATP6V0B HDAC10 RPL7A TMED9 WDR24 FLII CIRBP PRRC2A THOC1 YIPF3 PNISR

Column: 12920_2020_680_MOESM2_ESM.xlsx-A3SS_Alternative_3_splice_site-Unnamed_2
Caption: identify the set of differential AS events particular to HIV-1 infected T-cells. We identified 48**2**  Additional file 2: Table S1. List of AS exons in the infected T-cells
Genes (56): MPND NOL6 MINK1 MIGA2 ERGIC2 MKLN1 ENY2 SYTL2 LAIR1 ARMH1 CC2D1B TRIM69 DNASE1 SF1 CWF19L1 DCAF11 DOCK9 ANKS3 WSB1 GPX4 SECISBP2 MCRS1 TBC1D32 FCHO1 ECI2 CEP85 PRDM4 THAP3 PFN2 CPSF4 GLYR1 KMT2C CAPN10 TRMU ARL16 FAM219B YY1AP1 GATD1 KCTD10 MMS19 CAMTA2 DMTF1 ATXN2L AK1 RHEBL1 RBM6 ICE2 LILRA6 ACAD8 GMPR2 AAAS LMO7 CD247 ALS2CL PTPN4 BRPF1

Column: 12920_2020_680_MOESM2_ESM.xlsx-A5SS_Alternative_5_splice_site-Unnamed_2
Caption: identify the set of differential AS events particular to HIV-1 infected T-cells. We identified 48**2**  Additional file 2: Table S1. List of AS exons in the infected T-cells
Genes (32): FUZ LETMD1 PABPC4 MRPL21 ABHD3 KBTBD2 BECN1 RBIS PAXIP1 RPS25 TSN CNOT1 ENGASE VMO1 USP8 UBL5 TFG TRRAP FBXO38 THAP5 PCMT1 SNRPN RAB34 LYN IQCB1 UNKL DVL2 DMAC2L SREBF1 ELMO2 SAFB2 PAN2

Column: 12920_2020_680_MOESM2_ESM.xlsx-MXE_Mutually_exclusive-Unnamed_2
Caption: identify the set of differential AS events particular to HIV-1 infected T-cells. We identified 48**2**  Additional file 2: Table S1. List of AS exons in the infected T-cells
Genes (88): PYHIN1 HNRNPC EEF2KMT TTC13 CCP110 LNX2 HEXA ZC3H14 ACSL1 PCNX1 LARS1 ABLIM1 CLK1 ELP2 NPL TCF3 ATG16L2 GIT2 FANCA EDEM2 STK4 KTN1 MACROH2A1 BSDC1 ANKRD44 CASP10 IKBKE HMGB2 PHF1 RBSN MFSD8 EML2 FLOT1 NOL11 IKZF3 ZBP1 HMGN1 ZNF143 CYP20A1 HPS5 RUFY1 PPP6R3 GSAP PTPRE CRTC2 FLOT2 CSGALNACT2 RCBTB2 YTHDC1 NIPA2 WDR19 USP15 SLC38A1 ZMYND8 RRAGD AASDH DPY19L4 CNTRL U2AF1 TARS1 RAB1A IL32 STK38 CD6 TASOR2 ATP5PB SCPEP1 RNPEP SLC71A1 TDRD7 UBR2 SLC50A1 ZBTB35 SP140 REEP5 TFRC PRDX5 ERLIN2 CHI3L2 CD46 ZFPL1 PMS1 PGD GSDMB XAF1 MDM2 PICALM PHF3
